Paper: PMC12746590
Gene lists read by software from the paper's tables and supplementary files (Rummagene). Names were converted to human gene symbols, whatever the organism studied; row order is not kept.

Column: 41380_2025_3181_MOESM2_ESM.xlsx-Sup_Table5-Unnamed_2
Genes (840): A2M, A2ML1, ABCB1, ABCF1, ACE, ACKR3, ADA, ADAM10, ADAM17, ADAM8, ADGRE3, AGFG1, AICDA, AIMP1, AIRE, ALCAM, ALK, ANP32B, ANPEP, ATM, B2M, BANK1, BATF, BCAM, BCAP31, BLM, BSG, BST1, BST2, BTK, BTLA, C1QA, C1QB, C1QBP, C1QC, C1QL1, C1QL2, C1QL3, C1QL4, C1QTNF2, C1QTNF3, C1QTNF4, C1QTNF5, C1QTNF6, C1QTNF7, C1R, C1RL, C1S, C2, C3, C3AR1, C4A, C4B, C4BPA, C4BPB, C5, C5AR1, C6, C7, C8A, C8B, C8G, C9, CADM2, CAMP, CANX, CASP1, CASP10, CASP2, CASP3, CASP6, CASP7, CASP8, CCL1, CCL11, CCL13, CCL14, CCL15, CCL16, CCL17, CCL18, CCL19, CCL2, CCL20, CCL21, CCL22, CCL23, CCL24, CCL25, CCL26, CCL27, CCL28, CCL3, CCL3L1, CCL3L3, CCL4, CCL4L1, CCL4L2, CCL5, CCL7, CCL8, CCR1, CCR10, CCR2, CCR3, CCR4, CCR5, CCR6, CCR7, CCR9, CCRL2, CD101, CD109, CD14, CD151, CD160, CD163, CD164, CD164L2, CD177, CD180, CD19, CD1A, CD1B, CD1C, CD1D, CD1E, CD2, CD200R1, CD200R1L, CD207, CD209, CD22, CD226, CD24, CD244, CD247, CD248, CD27, CD274, CD276, CD28, CD2AP, CD2BP2, CD300A, CD300C, CD300E, CD300LB, CD300LF, CD300LG, CD302, CD320, CD33, CD34, CD36, CD37, CD38, CD3D, CD3E, CD3G, CD4, CD40, CD40LG, CD44, CD47, CD48, CD5, CD52, CD53, CD55, CD58, CD59, CD5L, CD6, CD63, CD68, CD69, CD7, CD70, CD72, CD74, CD79A, CD79B, CD80, CD81, CD82, CD83, CD84, CD86, CD8A, CD8B, CD9, CD93, CD96, CD99, CD99L2, CDH5, CEACAM1, CEACAM3, CEACAM5, CEACAM6, CEACAM8, CEBPE, CFB, CFD, CFH, CFHR1, CFHR2, CFHR3, CFHR4, CFHR5, CFP, CHL1, CHUK, CIITA, CISH, CKLF, CLCF1, CLEC10A, CLEC12A, CLEC4A, CLEC4C, CLEC4D, CLEC4E, CLEC4M, CLEC5A, CLEC6A, CLEC7A, CLIP1, CLIP2, CLU, CMKLR1, CMTM1, CMTM2, CMTM3, CMTM4, CMTM5, CMTM6, CMTM7, CMTM8, COLEC12, CR1, CR1L, CR2, CRADD, CRLF1, CRLF2, CRLF3, CRP, CSF1, CSF1R, CSF2, CSF2RA, CSF2RB, CSF3, CSF3R, CTLA4, CTSG, CTSS, CX3CL1, CX3CR1, CXCL1, CXCL10, CXCL11, CXCL12, CXCL13, CXCL14, CXCL16, CXCL2, CXCL3, CXCL5, CXCL6, CXCL8, CXCL9, CXCR2, CXCR3, CXCR4, CXCR5, CXCR6, CYBA, CYBB, CYSLTR1, CYTL1, DCD, DCLRE1C, DDR1, DEFA1, DEFA3, DEFA4, DEFA5, DEFA6, DEFB1, DEFB103A, DEFB105A, DEFB106A, DEFB119, DEFB123, DKC1, DOCK2, DPP4, EBF1, EBF2, ELP1, ENC1, ENG, ENTPD1, EP300, EPO, EPX, ERGIC2, F3, FADD, FAS, FASLG, FCAMR, FCAR, FCER1A, FCER1G, FCER2, FCGR1A, FCGR2A, FCGR2B, FCGR2C, FCGR3A, FCGR3B, FCGRT, FCRL5, FCRLA, FGFR1, FGFR2, FGFR3, FGFR4, FLT3, FOXK2, FOXN1, FOXO1, FOXP3, FUT3, FYN, G6PD, GNLY, GP1BA, GP1BB, GP5, GP9, GPR183, GUSB, GYPA, GYPB, GYPC, GYPE, GZMA, GZMB, GZMK, GZMM, HAMP, HLA-A, HLA-B, HLA-C, HLA-DMA, HLA-DMB, HLA-DOA, HLA-DOB, HLA-DPA1, HLA-DPB1, HLA-DQA1, HLA-DQB1, HLA-DQB2, HLA-DRA, HLA-DRB3, HLA-DRB4, HLA-DRB5, HLA-E, HLA-F, HMMR, HPS3, HRH2, HRH4, HSP90B1, HTN3, ICAM1, ICAM2, ICAM3, ICAM4, ICOS, ICOSLG, IDO1, IFI16, IFI27, IFI35, IFI44L, IFIT1, IFIT1B, IFIT2, IFIT3, IFITM1, IFNAR2, IFNB1, IFNG, IFNGR1, IFNL1, IFNL2, IFNL3, IFNLR1, IFT54, IGF1R, IGF2R, IGLL1, IGSF8, IKBKB, IKBKE, IKBKG, IL10, IL10RA, IL10RB, IL11, IL11RA, IL12A, IL12B, IL12RB1, IL12RB2, IL13, IL13RA1, IL13RA2, IL15, IL15RA, IL16, IL17A, IL17B, IL17C, IL17D, IL17F, IL17RA, IL17RB, IL17RC, IL17RD, IL17RE, IL18, IL18BP, IL18R1, IL18RAP, IL19, IL1A, IL1B, IL1R1, IL1R2, IL1RAP, IL1RAPL1, IL1RAPL2, IL1RN, IL2, IL20, IL20RA, IL21, IL21R, IL22, IL22RA1, IL22RA2, IL23A, IL23R, IL24, IL25, IL26, IL27, IL27RA, IL2RA, IL2RB, IL2RG, IL3, IL31, IL31RA, IL32, IL33R, IL36A, IL36B, IL36G, IL36R, IL36RN, IL37, IL38, IL3RA, IL4, IL4I1, IL4R, IL5, IL5RA, IL6, IL6R, IL6ST, IL7, IL7R, IL9, IL9R, ILF2, ILF3, INSR, IRAK1, IRAK1BP1, IRAK2, IRAK3, IRAK4, IRF1, IRF2, IRF5, IRF8, IRF9, ISG20, ITFG1, ITGA1, ITGA2, ITGA2B, ITGA3, ITGA4, ITGA5, ITGA6, ITGAD, ITGAE, ITGAL, ITGAM, ITGAV, ITGAX, ITGB1, ITGB2, ITGB3, ITGB4, JAK1, JAK2, JAK3, JCHAIN, JMJD6, KDR, KEL, KIR2DL1, KIR2DL2, KIR2DL3, KIR2DL4, KIR2DL5A, KIR2DS1, KIR2DS2, KIR2DS4, KIR2DS5, KIR3DL1, KIR3DL2, KIR3DL3, KIT, KLRB1, KLRC1, KLRC2, KLRD1, KLRK1, L1CAM, LAG3, LAIR1, LAIR2, LAMP1, LAMP2, LAMP3, LAX1, LCK, LCP2, LEAP2, LIF, LIFR, LIG1, LIG4, LILRA1, LILRA2, LILRA3, LILRA4, LILRA5, LILRA6, LILRB1, LILRB2, LILRB3, LILRB4, LILRB5, LITAF, LPO, LRP1, LTA, LTB, LTB4R, LTB4R2, LTBR, LTF, LY75, LY86, LY9, LY96, LYG2, LYZ, MAPK14, MARCO, MASP1, MASP2, MBL2, MBP, MCAM, MELTF, MICA, MICB, MIF, MME, MPL, MPO, MR1, MRC1, MRC2, MRE11, MS4A1, MS4A3, MS4A5, MSR1, MST1R, MUC1, MX1, MYD88, MYLK, NCAM1, NCF1, NCF2, NCF4, NCR1, NCR2, NCR3, NDUFS3, NECTIN1, NECTIN2, NFATC1, NFATC2, NFATC3, NFATC4, NFIL3, NFKB1, NFKB2, NFKBIA, NOCT, NOD2, NOS2, NOTCH2, NPTN, NT5E, PAFAH1B1, PAFAH1B2, PAFAH1B3, PAFAH2, PARP1, PDCD1, PDCD1LG2, PDGFB, PDGFRA, PDGFRB, PECAM1, PF4, PGLYRP1, PGLYRP2, PGLYRP3, PIK3CG, PILRA, PLA2G7, PLA2R1, PLAA, PLAUR, PLK3, PLXNC1, POLR1G, POMC, POU2AF1, PPBP, PPIA, PPP3CA, PPP3CB, PPP3CC, PPP3R1, PPP3R2, PRDX6, PRF1, PRG2, PRNP, PROCR, PROM1, PRSS16, PSG1, PSIP1, PSMB10, PSMB5, PSMB6, PSMB7, PSMB8, PSMB9, PSME1, PSME2, PSME3, PSMF1, PSTPIP1, PTAFR, PTGFRN, PTPN22, PTPRC, PTPRCAP, PTPRJ, PVR, RAC2, RAG1, RAG2, RELA, RELB, RFX1, RFX5, RFXANK, RFXAP, RHAG, RHCE, RHD, RIPK1, RNASE7, S100A8, SCARB1, SCARB2, SCGB3A1, SDC1, SDF2, SDF2L1, SELE, SELL, SELP, SELPLG, SEMA4D, SEMA7A, SERPING1, SH2D1A, SIGIRR, SIGLEC15, SIGLEC5, SIGLEC6, SIRPA, SIVA1, SLAMF1, SLAMF6, SLAMF7, SLC3A2, SLC44A1, SLC4A1, SLC7A5, SMAD1, SMAD2, SMARCAL1, SOCS1, SOCS2, SOCS3, SOCS4, SOCS5, SOCS6, SOCS7, SOD1, SOD3, SPN, ST6GAL1, STAT1, STAT2, STAT3, STAT4, STAT5B, STAT6, TAL1, TAP1, TAP2, TAPBP, TBX21, TCF3, TCF7, TCN2, TDP2, TEK, TFRC, THBD, THY1, TICAM2, TIMP1, TIRAP, TLR1, TLR2, TLR3, TLR4, TLR5, TLR9, TNF, TNFRSF10A, TNFRSF10B, TNFRSF10C, TNFRSF10D, TNFRSF11A, TNFRSF12A, TNFRSF13B, TNFRSF13C, TNFRSF14, TNFRSF17, TNFRSF18, TNFRSF1A, TNFRSF1B, TNFRSF4, TNFRSF8, TNFRSF9, TNFSF10, TNFSF11, TNFSF12, TNFSF13, TNFSF13B, TNFSF14, TNFSF15, TNFSF4, TNFSF8, TOLLIP, TRADD, TRAF1, TRAF2, TRAF3, TRAF4, TRAF5, TRAF6, TRAF7, TSPAN7, TSPYL2, TYK2, ULBP1, UNG, VCAM1, VPREB1, WAS, WASF1, WASF3, WFDC12, WIPF1, XCL1, XCL2, XCR1, XRCC5, YWHAZ, ZAP70, ZEB1

Column: 41380_2025_3181_MOESM2_ESM.xlsx-Sup_Table5-Unnamed_3
Genes (1904): AAK1, AARSD1, AASDH, AASS, ABCA1, ABCA5, ABCB9, ABHD10, ABHD12, ABHD14A, ABHD4, ABHD5, ABHD6, ABI2, ABL1, ABTB2, ACAD11, ACADVL, ACOT7, ACP1, ACP2, ACSL1, ACSS3, ACTL6A, ACTR10, ACTR3B, ACTR6, ACY1, ACYP2, ADAM22, ADAMTS1, ADAR, ADAT2, ADD3, ADIPOR2, ADM, ADNP, ADO, ADORA2B, ADRB2, AFAP1L1, AFF1, AFF4, AGFG2, AGK, AHCTF1, AHCYL1, AHCYL2, AHNAK, AK3, AK5, AKAP11, AKAP8L, AKR7A2, ALDH9A1, ALG1, ALG10B, ALKBH4, AMIGO2, ANAPC1, ANAPC7, ANGPTL4, ANKFY1, ANKHD1, ANKRD13D, ANKRD17, ANKRD39, ANKRD46, ANKRD54, ANKS1A, ANKZF1, ANO6, ANO8, ANTXR1, ANTXR2, ANXA1, ANXA2, ANXA5, AP2A2, AP2S1, AP3M1, AP3M2, AP3S1, AP4B1, AP4M1, AP4S1, APC, APOLD1, APPL2, ARAP1, AREL1, ARF5, ARF6, ARFGAP3, ARFRP1, ARGLU1, ARHGAP29, ARHGAP31, ARHGAP35, ARHGAP42, ARHGAP5, ARHGEF10, ARHGEF7, ARHGEF9, ARID1A, ARID5A, ARIH1, ARL15, ARL16, ARL4D, ARL6IP4, ARL6IP6, ARMC1, ARMC10, ARMC8, ARPC1B, ARPC4, ARPC5L, ARRDC2, ASAH1, ASB3, ASCC1, ASCC3, ASPHD1, ASXL2, ATF7, ATF7IP, ATG4D, ATL3, ATN1, ATP10D, ATP11A, ATP11B, ATP11C, ATP1B1, ATP2A2, ATP2B1, ATP6AP2, ATP6V0A1, ATP6V0D1, ATP6V0E1, ATP6V1A, ATP6V1B2, ATP6V1C1, ATP6V1D, ATP6V1E1, ATP6V1F, ATP6V1H, AUH, AVL9, AXL, B2M, B4GALT1, B4GALT6, B4GALT7, B9D1, BABAM1, BAG3, BAG4, BAIAP2, BASP1, BAZ1A, BBS2, BBS7, BBS9, BCAR3, BCAS2, BCAS4, BCAT1, BCAT2, BCL3, BCL6, BCL7A, BDH1, BDNF, BECN1, BIRC2, BLOC1S5, BLOC1S6, BLVRA, BMP2K, BMP4, BNIP2, BNIP3, BOLA3, BPHL, BRF1, BRIX1, BRMS1L, BRWD1, BTAF1, BTBD10, BTD, BTF3L4, BTG1, BTG2, BZW2, C12orf43, C15orf40, C15orf61, C1RL, C1orf50, C1orf52, C1orf74, C2CD2, C4orf33, C5orf22, C5orf34, C6orf136, C9orf72, CA13, CABYR, CACNB3, CALCOCO2, CALD1, CALM2, CALR, CALU, CAMK4, CAMKK2, CAMSAP1, CAMTA1, CANX, CAP1, CAP2, CAPG, CAPN2, CAPZA2, CARHSP1, CASC3, CASD1, CASKIN2, CASP4, CASP6, CASP7, CAT, CBFB, CCDC134, CCDC34, CCDC47, CCDC50, CCDC85A, CCDC87, CCM2, CCNB1, CCNC, CCNDBP1, CCNH, CCNL1, CCNT1, CCNYL1, CCSAP, CCZ1, CD109, CD151, CD2BP2, CD44, CD46, CD47, CD55, CD58, CD59, CD63, CD81, CDA, CDC14A, CDC26, CDC27, CDC40, CDC42EP3, CDC42EP4, CDC42SE2, CDC73, CDH13, CDH18, CDH2, CDIPT, CDK12, CDK2, CDKN1A, CDKN3, CDV3, CEBPB, CEBPD, CENPP, CEP350, CEP68, CEP72, CEP76, CES2, CFLAR, CHCHD2, CHCHD7, CHD1, CHD4, CHID1, CHML, CHMP5, CHN1, CHP1, CHST3, CHSY1, CHTF8, CISD1, CITED2, CLIC1, CLIC4, CLK1, CLN6, CLTA, CLTC, CMAS, CMSS1, CMTM4, CMTM6, CMTM7, CNEP1R1, CNKSR3, CNN2, CNN3, CNOT1, CNOT10, CNOT12, CNOT7, CNOT8, CNPY2, COA1, COG8, COL1A1, COL1A2, COL4A1, COL4A2, COL5A2, COL6A1, COL8A1, COLGALT1, COMMD1, COMMD3-BMI1, COPB2, COPS4, COPS6, COPS7B, COQ4, COQ6, CORO1B, COX11, COX4I1, COX5A, COX6C, COX7A2L, COXFA4, CPNE3, CPQ, CPT1A, CS, CSF1, CSMD3, CSNK2A1, CSPG4, CSRP1, CTBP1, CTDSP2, CTDSPL2, CTNNA1, CTNNB1, CTNND1, CTSC, CUL4A, CXCL1, CXCL2, CYBRD1, CYCS, CYSTM1, DAB2, DAD1, DAG1, DARS2, DBI, DCAF12, DCAF4, DCAF5, DCBLD1, DCBLD2, DCP2, DCTN1, DDB2, DDHD1, DDHD2, DDI2, DDIT4, DDR1, DDX1, DDX11, DDX17, DDX21, DDX25, DDX3X, DDX41, DDX5, DDX54, DDX6, DECR2, DEK, DENND4A, DENND4C, DENR, DEPDC5, DGKE, DHCR7, DHRS7B, DHX15, DHX33, DHX9, DIABLO, DLAT, DLC1, DLG5, DLK2, DLL1, DLX1, DLX2, DMXL2, DNAAF19, DNAJA3, DNAJB1, DNAJC1, DNAJC13, DNAJC19, DNAJC2, DNAJC3, DNAJC30, DNAJC6, DNM1L, DNMT3A, DOCK7, DOK1, DPP9, DPY19L2, DPYSL3, DRAP1, DROSHA, DSE, DSN1, DSTN, DTNB, DTX3L, DUS2, DUSP1, DUSP11, DUSP28, DUSP4, DUSP6, DYNC1LI1, DYNLL2, DYNLRB1, DYNLT1, DZANK1, E2F3, ECE1, ECHDC1, EDEM3, EDF1, EEF1D, EEF1E1, EEF2K, EFEMP1, EFNA1, EFNB1, EGFR, EGLN1, EGR1, EHD2, EID1, EID2, EID2B, EIF1B, EIF2B2, EIF2S1, EIF2S2, EIF3K, EIF3M, EIF4A2, EIF4E, EIF4E2, EIF4EBP1, EIF4G1, EIF4G2, EIF5A, ELF1, ELF4, ELL2, ELOF1, ELOVL4, ELOVL5, ELOVL6, ELP4, EMC1, EMC4, EMC9, EML3, EMP1, EMP2, EMP3, ENC1, ENO1, ENOPH1, ENY2, EP300, EPHA2, EPHB4, EPHX1, EPS8, ERBB2, ERCC2, ERP44, ESD, ETV1, ETV5, EVL, EXOC3, EXOC8, EXOSC1, EXOSC9, EXT1, EZR, F3, FAHD1, FAM114A1, FAM161B, FAM168A, FAM174A, FAM217B, FAM3C, FAM81A, FAN1, FANCC, FARSA, FAS, FAT1, FBLN1, FBXL17, FBXL2, FBXL3, FBXL7, FBXO11, FBXO3, FBXO30, FBXO34, FBXO9, FBXW7, FEN1, FER, FERMT2, FGF2, FGFR1, FGFR1OP2, FGFRL1, FHL2, FIBP, FKBP10, FKBP1B, FKBP3, FKBP5, FLII, FLNA, FLVCR1, FMNL2, FN1, FNDC3A, FNDC3B, FOS, FOXC1, FOXD1, FOXO1, FOXP1, FOXRED1, FSD1L, FSTL1, FSTL3, FTL, FUBP1, FXYD5, FYN, FYRD1, FZD3, FZD7, G3BP1, G3BP2, GABRE, GADD45B, GALNT11, GANAB, GAS1, GEM, GEMIN2, GGH, GID8, GJA1, GLB1, GLCCI1, GLCE, GLG1, GLI2, GLMN, GLOD4, GLRB, GLRX2, GLUL, GMNN, GNA12, GNA13, GNAI3, GNAQ, GNB4, GNB5, GNG11, GNG12, GNG5, GNL3L, GNS, GOLIM4, GOLPH3, GOPC, GOT1, GOT2, GPATCH2, GPHN, GPHRA, GPI, GPR107, GPR137C, GPR155, GPRC5A, GPSM3, GPT2, GRHL1, GRK6, GRN, GSDMD, GSKIP, GSN, GSPT1, GSTA4, GSTO1, GSTO2, GTF2H1, GTF2H3, GTF2H5, GTPBP10, GUF1, HABP4, HACL1, HADH, HADHA, HADHB, HAGH, HCFC2, HDAC7, HDGF, HDHD2, HDIP1, HEATR5A, HEBP2, HEG1, HELZ2, HERPUD1, HINT1, HIPK1, HIPK3, HIVEP2, HLA-C, HLA-E, HLX, HMBOX1, HMG20A, HMG20B, HMGCR, HMGCS1, HMGN2, HMOX1, HMOX2, HNRNPA2B1, HNRNPF, HNRNPH1, HOMER1, HOPX, HPCAL1, HRAS, HSD11B1L, HSD17B7, HSPA1A, HSPA1B, HSPA2, HSPA8, HSPA9, HSPB1, HSPG2, HTR7, HUWE1, HYAL2, IAH1, IARS2, ICA1L, ID1, ID3, IDE, IDH3A, IER3, IFITM3, IFT122, IGF1R, IGF2BP2, IGF2R, IGFBP4, IGFBP7, IL15RA, IL1R1, IL4R, IL6ST, ILF2, ILK, IMMP1L, IMMT, IMPA2, INO80C, INPP4A, INPP5F, INPPL1, INTS12, INVS, IQCK, IQGAP1, IRF1, IRF2, IRX3, ISCA1, ITGA1, ITGA5, ITGA6, ITGAV, ITGB1, ITGB1BP1, ITGB5, ITGB8, ITPA, ITPR1, ITPR2, ITPR3, ITPRIP, JADE1, JAK1, KANK2, KAT2B, KAT6A, KATNAL1, KBTBD2, KBTBD6, KCNIP3, KCNK2, KCNQ5, KCTD1, KCTD13, KCTD16, KDM1B, KDM3A, KDM5A, KDM6A, KDM8, KHDRBS1, KIF1B, KIF1C, KIF2A, KIF3C, KIF7, KIFAP3, KIN, KLC1, KLF10, KLF3, KLHL21, KLHL22, KMT2C, KRAS, LAMA3, LAMA5, LAMB2, LAMC1, LANCL2, LAP3, LAPTM4A, LARP1B, LBR, LCA5, LCLAT1, LDLR, LEMD3, LETMD1, LGALS8, LGMN, LGR4, LIAS, LIFR, LIMK2, LIMS1, LIN37, LLPH, LMAN1, LMAN2, LMBR1, LMO4, LNP1, LOXL2, LPIN1, LPP, LRCH4, LRIG1, LRP1, LRP10, LRP12, LRRC1, LRRC28, LRRC40, LRRC49, LRRC8A, LRRC8B, LRSAM1, LSM14B, LSM3, LSM4, LSM5, LSS, LTBR, LYN, LYRM4, LYRM7, LZIC, MACF1, MAD1L1, MAD2L1, MAEA, MAFF, MAGED1, MAGI1, MAGOHB, MAK16, MALT1, MAML2, MAOA, MAP2K1, MAP2K2, MAP2K4, MAP3K5, MAP3K8, MAP3K9, MAPK6, MAPK9, MAPRE1, MAT2A, MATR3, MAVS, MBLAC2, MBTPS2, MCAT, MCC, MCL1, MCM4, MCMBP, MCOLN1, MDH1, MDH1B, MDH2, MDP1, MEAF6, MECR, MED1, MED13, MED15, MED31, MEN1, METAP2, METTL21A, METTL6, MEX3B, MFAP3, MGAT1, MGST1, MICA, MICAL2, MICALL2, MICB, MINK1, MKKS, MKLN1, MKNK2, MLEC, MLKL, MLLT11, MLPH, MMD, MMP14, MMRN2, MOAP1, MOB1A, MOCS2, MORF4L2, MOV10, MPC2, MPG, MPLKIP, MPPE1, MPST, MRPL1, MRPL10, MRPL21, MRPL22, MRPL38, MRPL54, MRPL55, MRPS17, MRPS18C, MRPS23, MRPS25, MRPS30, MRPS9, MRTO4, MSH6, MSN, MSRB3, MT1E, MT1X, MT2A, MTA2, MTDH, MTF2, MTHFD2, MTM1, MTMR11, MTMR3, MTMR6, MVP, MXI1, MYC, MYCBP2, MYD88, MYH9, MYO10, MYO1C, MYO5A, MYO9B, MYOF, MYPOP, NAA50, NACC2, NADK2, NALCN, NAPA, NAPB, NAV2, NBEAL1, NBPF11, NCLN, NCOA3, NCSTN, NDE1, NDFIP1, NDFIP2, NDOR1, NDRG1, NDRG3, NDST2, NDUFA2, NDUFA9, NDUFAF6, NDUFB1, NDUFB10, NDUFB5, NDUFB6, NDUFC2, NDUFS4, NDUFS5, NDUFS8, NDUFV2, NDUFV3, NEBL, NECAP1, NECAP2, NEDD1, NEDD4, NEDD8, NEGR1, NEK6, NEK9, NETO2, NEXN, NFE2L2, NFIC, NFIL3, NFKB1, NFKB2, NFKBIA, NFKBIE, NFU1, NFYC, NIN, NINJ1, NIT2, NKIRAS1, NKIRAS2, NLE1, NLK, NME1, NMI, NMRAL1, NNT, NOC2L, NOL7, NOLC1, NOMO1, NOSIP, NOTCH1, NOTCH2, NPC1, NPC2, NPTN, NQO1, NRGN, NSF, NSFL1C, NT5DC3, NTHL1, NTN4, NTPCR, NUAK2, NUDCD3, NUDT11, NUDT18, NUDT19, NUDT21, NUFIP2, NUMA1, NUP153, NUP205, NUP98, NUTF2, NXN, OAT, OCIAD1, OGFOD1, OGFRL1, OGT, OLA1, OPA1, OPN3, ORAI1, ORC4, ORC5, OS9, OSBPL10, OSBPL11, OSMR, OSR1, OTUB1, OXCT1, P4HA1, P4HA2, PAICS, PAK1, PAK2, PALLD, PAM16, PANK2, PANK3, PAPSS2, PARD3, PARP1, PARP10, PARP4, PARP9, PATL1, PAXBP1, PCDH18, PCDH9, PCDHGC3, PCID2, PCLO, PCMT1, PCNP, PCOLCE, PCYOX1, PCYOX1L, PCYT2, PDCD2, PDCD6, PDE12, PDE4DIP, PDF, PDHB, PDHX, PDIA4, PDIA6, PDIK1L, PDLIM1, PDLIM4, PDLIM5, PDZD7, PDZD8, PEAK1, PEF1, PELP1, PER1, PEX12, PEX16, PEX2, PEX26, PFDN2, PFDN4, PFKFB3, PFKM, PFN2, PGAM1, PGAM5, PGAP1, PGM1, PGM2, PGM2L1, PHF10, PHF14, PHF19, PHF20L1, PHGDH, PHTF2, PI4KA, PIAS1, PIAS2, PID1, PIEZO1, PIGL, PIGZ, PIK3C2A, PIK3CA, PIK3CB, PIKFYVE, PIM1, PIM3, PIN1, PITPNB, PITPNC1, PJA2, PKIB, PKN2, PKP3, PLA2G15, PLAUR, PLCD1, PLCG1, PLD2, PLEC, PLEKHB2, PLEKHF1, PLEKHF2, PLEKHG2, PLEKHJ1, PLEKHM2, PLEKHO2, PLIN3, PLK2, PLOD1, PLOD2, PLOD3, PLP2, PLSCR1, PLSCR4, PLXNB1, PLXNB2, PMPCA, PMS1, PNMA1, PNP, PNPLA6, PNRC1, POLB, POLDIP3, POLH, POLR2K, POLR3K, PON2, POP7, PPCS, PPFIA1, PPHLN1, PPIC, PPIL2, PPIP5K2, PPM1D, PPM1H, PPME1, PPP1CC, PPP1R14B, PPP1R18, PPP1R2, PPP1R37, PPP1R3D, PPP1R7, PPP2CA, PPP2R1A, PPP2R5C, PPP3CA, PPP5C, PRCP, PRDM2, PRDX1, PRDX6, PREP, PRKAG1, PRKAG2, PRKAR1A, PRKCD, PRKCE, PRKCI, PRKD3, PRMT1, PRMT5, PRMT7, PRNP, PROS1, PRP4K, PRPS1, PRPS2, PRR16, PRRX1, PRSS23, PRSS3, PSAP, PSAT1, PSIP1, PSMA5, PSMB8, PSMC3, PSMC6, PSMD12, PSMD13, PSMD14, PSMD4, PSMD8, PSMG1, PSMG3, PSPC1, PTAR1, PTBP1, PTCD1, PTGES2, PTGES3L-AARSD1, PTHLH, PTPN13, PTRH1, PTS, PTTG1IP, PXDC1, PXN, PYGL, QPCTL, QTGAL, QTMAN, R3HDM1, RAB10, RAB13, RAB1A, RAB20, RAB27A, RAB27B, RAB2A, RAB31, RAB32, RAB34, RAB3B, RAB3GAP1, RAB6A, RAB7A, RAB9A, RABEP1, RABEPK, RABGAP1L, RABGEF1, RABL2A, RABL2B, RABL6, RAD18, RAD51C, RAD9A, RALB, RALGAPA2, RAN, RAP1A, RAP1B, RAP1GDS1, RAP2A, RAPH1, RASA3, RASSF4, RASSF8, RBL2, RBM17, RBM24, RBM38, RBPMS, RBX1, RCC1, RCN2, RDH13, RECQL, REEP4, RELA, RELL1, RELL2, RFC5, RFK, RGL1, RGL2, RGS17, RGS7, RHBDF1, RHBDF2, RHCE, RHOA, RHOBTB3, RHOC, RIN2, RIN3, RIPK1, RMND1, RMP24, RNF11, RNF113A, RNF114, RNF135, RNF139, RNF14, RNF170, RNF19A, RNF213, RNF25, RNF34, RNF8, RNFT2, RNMT, RNPS1, ROCK1, ROM1, RORA, RP2, RPA3, RPGRIP1L, RPL15, RPN1, RPN2, RPP30, RPS27L, RPUSD3, RPUSD4, RRBP1, RREB1, RRP15, RSRC1, RSU1, RTCA, RTF1, RTKN, RTN4IP1, RUFY3, RUNDC1, RUNX1, RUVBL2, RWDD2B, S100A10, S100A11, S100A6, S1PR1, S1PR3, SAC3D1, SACS, SAFB2, SALL1, SAMD13, SAMD4A, SAP30, SAT1, SAV1, SBF2, SBNO1, SBNO2, SCAI, SCAMP1, SCAMP2, SCARA3, SCO1, SCOC, SCRN1, SDC1, SDC2, SDC4, SDCBP, SDHB, SEC14L1, SEC22A, SEC23A, SEC23B, SEC24B, SEC61A1, SEH1L, SEMA3F, SEMA4B, SENP5, SERAC1, SERF1A, SERINC3, SERPINB6, SERPINE1, SERPINH1, SERPINI1, SERTAD1, SERTAD3, SERTAD4, SETX, SEZ6L2, SF3B1, SFN, SFPQ, SFXN1, SGCE, SGTB, SH3BP4, SH3GLB1, SH3PXD2B, SH3TC1, SHC1, SHH, SHISA9, SIAE, SIK2, SIPA1L3, SIRT5, SIX5, SKP1, SLC12A4, SLC12A5, SLC16A1, SLC16A3, SLC18B1, SLC1A5, SLC25A10, SLC25A11, SLC25A15, SLC25A16, SLC25A17, SLC25A3, SLC25A35, SLC25A40, SLC25A46, SLC25A5, SLC26A2, SLC26A6, SLC2A1, SLC2A11, SLC2A13, SLC30A9, SLC35B4, SLC37A3, SLC38A2, SLC38A9, SLC39A1, SLC39A10, SLC39A3, SLC39A6, SLC39A7, SLC39A9, SLC3A2, SLC41A1, SLC41A3, SLC43A3, SLC45A1, SLC4A11, SLC4A1AP, SLC4A2, SLC7A1, SLC7A11, SLC7A2, SLC7A7, SLCO4A1, SLFN11, SLIRP, SLITRK5, SMAD1, SMAD5, SMARCA4, SMARCAD1, SMC3, SMCHD1, SMCR8, SMG5, SMIM12, SMOX, SMS, SMTN, SMYD2, SMYD3, SNAP23, SNAPC5, SNED1, SNF8, SNRNP200, SNX2, SNX3, SNX33, SNX7, SOAT1, SOD2, SON, SOS1, SOWAHC, SOX13, SOX9, SPA17, SPAG9, SPARC, SPATA7, SPCS1, SPEN, SPG7, SPPL2A, SPRY4, SPRYD7, SPSB1, SPTBN1, SPTLC1, SRCAP, SRD5A1, SRD5A3, SRGAP1, SRGN, SRP19, SRRM2, SS18, SS18L2, SSPN, SSU72, ST3GAL3, STAM, STAMBPL1, STARD7, STAT3, STAU1, STEAP3, STK25, STK3, STK32C, STK38, STMN1, STMN3, STOM, STOML1, STRADA, STT3A, STT3B, STUB1, STX11, STX1A, STXBP1, STXBP4, STXBP5, SUB1, SUGP1, SUMO3, SUSD5, SVIL, SWAP70, SYDE1, SYMPK, SYNJ1, SYT1, TAB2, TACC1, TACO1, TAF2, TAF5, TAGLN2, TAMM41, TANC1, TAP1, TAP2, TASP1, TATDN3, TBC1D10B, TBC1D2B, TBC1D30, TBC1D7, TBC1D9, TBCC, TBL1XR1, TBPL1, TBXAS1, TCEA2, TCEAL3, TCEAL4, TCF12, TCIRG1, TDP1, TDRKH, TEAD1, TEAD2, TEAD4, TECPR1, TEP1, TERF2, TERF2IP, TFB1M, TFE3, TGFB1, TGFB2, TGFBR2, TGFBR3, TGIF1, THAP2, THBS1, THOC3, THOC5, THOC7, THOP1, THY1, TIAL1, TICAM2, TIMM17A, TIMM50, TIMM8A, TIMP1, TINF2, TIPARP, TJP2, TLK1, TLN1, TLN2, TLR4, TM2D3, TM7SF3, TM9SF2, TMA16, TMBIM1, TMBIM6, TMED10, TMED2, TMED5, TMEFF2, TMEM106A, TMEM123, TMEM14A, TMEM14B, TMEM150A, TMEM158, TMEM169, TMEM17, TMEM184B, TMEM208, TMEM222, TMEM242, TMEM38A, TMEM39B, TMEM43, TMEM47, TMEM63B, TMEM65, TMEM68, TMOD3, TMX1, TNFAIP3, TNFAIP8, TNFRSF10A, TNFRSF10B, TNFRSF10D, TNFRSF12A, TNFRSF1A, TNIP2, TNKS2, TNPO1, TOB2, TOMM20, TOP3A, TOX, TP53, TP53BP2, TP53INP1, TPBG, TPD52, TPGS1, TPGS2, TPK1, TPP1, TRAF3IP2, TRAF6, TRAM1, TRAM2, TRAPPC12, TRAPPC13, TRAPPC2, TRAPPC6B, TRHDE, TRIM3, TRIM36, TRIM37, TRIM46, TRIM47, TRIM56, TRIM8, TRIP10, TRIP12, TRIP6, TRMT6, TRPC1, TRPS1, TRUB2, TSEN2, TSKU, TSLIG1, TSLIG3A, TSNAX, TSPAN13, TSPAN3, TSPAN5, TSPO, TSPYL1, TSPYL4, TTC3, TTC39B, TTC39C, TTC9C, TTLL5, TTPAL, TUBA1A, TUBA1B, TUBA4A, TUBB2A, TUBB3, TUBB6, TUBGCP4, TUBGCP5, TUFT1, TUSC3, TXN, TXNDC5, TXNDC9, TXNIP, TXNL1, TXNRD2, TYK2, UBAP1, UBAP2, UBE2D1, UBE2D4, UBE2E2, UBE2E3, UBE2I, UBE2J2, UBE2M, UBE2N, UBE2S, UBE2T, UBE2W, UBE3D, UBL4A, UBL5, UBLCP1, UBR2, UBR4, UBR5, UBXN4, UCHL5, UCK2, UFL1, UGP2, UNC13B, UNC5B, UQCRC1, UQCRFS1, UQCRH, USO1, USP12, USP14, USP20, USP24, USP3, USP33, USP38, USP47, USP53, USP54, UTRN, VAC14, VAMP8, VAPA, VAPB, VASN, VASP, VAT1, VCL, VCPKMT, VDAC2, VDAC3, VEZF1, VEZT, VIM, VKORC1L1, VMA22, VPS13C, VPS29, VPS33A, VPS33B, VPS35, VPS37A, VPS4B, VPS53, VRK1, WASF2, WASL, WBP1L, WDFY2, WDFY3, WDHD1, WDR1, WDR25, WDR47, WDR54, WDR55, WDR5B, WDR6, WDR74, WDR81, WEE1, WFS1, WLS, WRN, WSB2, WWTR1, XPNPEP3, XPOT, XRN1, XRN2, XTBD1, YAF2, YAP1, YBX1, YBX3, YEATS4, YES1, YME1L1, YWHAB, YWHAG, YWHAH, YWHAZ, ZBTB1, ZBTB16, ZBTB35, ZBTB38, ZBTB7B, ZC3H12C, ZC3H8, ZC3HAV1, ZCCHC17, ZDHHC13, ZDHHC14, ZDHHC2, ZDHHC20, ZDHHC3, ZDHHC7, ZFAND3, ZFC3H1, ZFHX3, ZFP36, ZFP36L1, ZFP36L2, ZHX3, ZKSCAN8, ZMIZ1, ZMIZ2, ZMPSTE24, ZNF217, ZNF233, ZNF280C, ZNF365, ZNF384, ZNF397, ZNF428, ZNF438, ZNF48, ZNF609, ZNF652, ZNF675, ZNF706, ZNF800, ZNHIT1, ZNRF1, ZNRF3, ZRANB3, ZRSR2, ZSCAN22, ZSWIM8, ZWILCH

Column: 41380_2025_3181_MOESM2_ESM.xlsx-Sup_Table5-Unnamed_4
Genes (83): B2M, C1RL, CANX, CASP6, CASP7, CD109, CD151, CD2BP2, CD44, CD47, CD58, CD59, CD63, CD81, CMTM4, CMTM6, CMTM7, CSF1, CXCL1, CXCL2, DDR1, ENC1, EP300, F3, FGFR1, FOXO1, FYN, HLA-C, HLA-E, IGF1R, IGF2R, IL15RA, IL1R1, IL4R, IL6ST, ILF2, IRF1, IRF2, ITGA1, ITGA5, ITGA6, ITGAV, ITGB1, JAK1, LIFR, LRP1, LTBR, MICA, MICB, MYD88, NFIL3, NFKB1, NFKB2, NFKBIA, NOTCH2, PARP1, PLAUR, PPP3CA, PRDX6, PRNP, PSIP1, PSMB8, RELA, RHCE, RIPK1, SDC1, SLC3A2, SMAD1, STAT3, TAP1, TAP2, THY1, TICAM2, TIMP1, TLR4, TNFRSF10A, TNFRSF10B, TNFRSF10D, TNFRSF12A, TNFRSF1A, TRAF6, TYK2, YWHAZ
